Paper: PMC10544262
Source: Rummagene, which extracts columns of genes from supplementary tables. Genes are given as human symbols even where the study used another organism, and not in the table's order.

Column: jhc-10-1639.nxml--Antibody
Caption: method with GAPDH or β-actin used for normalization. The primers are summed up in **Table 2**  The Detailed Information of the Primer Sequences Used in Real-Time Quantitative-Polymerase Chain ReactionGAPDHANGPT2VEGFBCD276LGALS9VTCN1Cyclin A2Cyclin D1CDK2CDK4β-actin
Genes (8): ANGPT2 CSTF2 CDK2 VTCN1 VEGFB LGALS9 CDK4 CD276

Column: jhc-10-1639.nxml--Gene
Genes (8): ANGPT2 VTCN1 CDK4 GAPDH VEGFB CD276 CDK2 LGALS9
